Paper: PMC13782612
Source: Rummagene, which extracts columns of genes from supplementary tables. Genes are given as human symbols even where the study used another organism, and not in the table's order.

Column: mmc3.xlsx-Table_S2-Unnamed_0
Genes (142): P4HA2, SGK1, RBM24, RIMS4, CBFA2T3, DPY19L1, PPARG, PGR, RGS16, HSPE1, PMAIP1, FRY, CTSV, NFKBIA, SPHK1, KCNK6, PPP1R15A, TRIB1, IGSF10, MT2A, BTG2, VIM, EPDR1, ERRFI1, HSPA6, OSBPL10, KCNK1, TUBB2A, C2CD4C, GREB1, COL9A2, DIO2, PAQR4, CX3CL1, NPTXR, LIF, EMID1, MTCL1, ARC, GEM, GCH1, DNAJB9, ANGPTL2, EGR4, CD83, ADAMTS1, TNFAIP3, CXCL8, LOC102724560, CDC20, TENT5C, CKB, PLP2, TRH, ANXA1, SDK2, HSPA1A, COL21A1, ITGA3, NKD1, TOX, ID4, CEBPB, CDKN1A, PARM1, IER3, PCDH10, TMEM120B, DKK1, EGR3, PIM1, AVIL, JMJD7-PLA2G4B, DOCK6, ISOC1, ITPR1, SPSB1, ARAP3, SLIT3, SLC18A2, CEP126, RGS10, HSPA1B, NKX3-1, PPP2R2C, GADD45B, PRPS2, RAB31, MISP, MRPS24, RBBP8, SEMA3G, TRAF3IP2, DUSP1, SLCO3A1, C11orf96, PKHD1L1, SLC47A1, KLF6, CEBPD, HSPH1, ENTREP1, SSR3, HSPB1, RAB44, RRAD, NRIP1, KCNK15, EGFL6, WEE1, TRPC6, CDH24, PAPSS2, PRLR, TUBB2B, PRXL2C, SPEF2, JAZF1, CA12, ZFP36, JUN, FMN1, ZBTB21, ANO1, MAF, PLCG2, USP53, LRRC37A, NOG, DNAJB1, SDC4, SPRY1, NOCT, TPM1, IL6R, LRRN1, F2RL1, SERPINE1, SPARCL1, ACE, CROCC2, OBSCN

Column: mmc3.xlsx-Table_S2-Unnamed_1
Genes (143): RAB44, JMJD7-PLA2G4B, SDK2, CBFA2T3, LRRC37A, ITPR1, PPP2R2C, PGR, PPP1R15A, USP53, MISP, NFKBIA, ANO1, ARAP3, MAF, VIM, HSPE1, PRPS2, C2CD4C, DIO2, NKD1, HSPB1, CEBPB, PLCG2, IGSF10, RGS16, PRLR, F2RL1, KCNK1, HSPA6, NOG, ZBTB21, DPY19L1, JUN, SEMA3G, ITGA3, CX3CL1, GEM, GCH1, RBBP8, ADAMTS1, TRPC6, ARC, CDC20, FRY, SDC4, SPHK1, FMN1, PLP2, KLF6, CXCL8, KCNK15, SPEF2, TNFAIP3, TMEM120B, JAZF1, CEBPD, AVIL, CTSV, CEP126, EGR3, TENT5C, PIM1, CA12, DNAJB1, DUSP1, SLC47A1, HSPA1B, IER3, PMAIP1, BTG2, ANGPTL2, CROCC2, IL6R, SPRY1, CKB, SOD2, RBM24, SLCO3A1, PAQR4, PAPSS2, EGFL6, COL21A1, PARM1, PCDH10, NPTXR, OSBPL10, TRAF3IP2, ERRFI1, SLC18A2, EPDR1, NRIP1, DNAJB9, TRH, RAB31, NKX3-1, SERPINE1, MTCL1, RRAD, TUBB2A, SPARCL1, CDKN1A, SGK1, PRXL2C, RIMS4, ENTREP1, ID4, RGS10, ANXA1, CD83, TRIB1, CDH24, MT2A, ZFP36, TOX, KCNK6, SSR3, EGR4, GREB1, TUBB2B, LOC102724560, LRRN1, TPM1, C11orf96, LIF, OBSCN, DOCK6, PKHD1L1, SPSB1, MRPS24, HSPH1, ISOC1, GADD45B, HSPA1A, EMID1, SLIT3, COL9A2, WEE1, ACE, NOCT, PPARG, DKK1, P4HA2
